Paper: PMC5634881 (part 7 of 7)
Gene lists read by software from the paper's tables and supplementary files (Rummagene). Names were converted to human gene symbols, whatever the organism studied; row order is not kept.

Column: 13059_2017_1321_MOESM2_ESM.xlsx-A3S-Unnamed_1
Caption: specific effects that are independent of interfering with the activity of the latter [16, **2**]  Alternative splicing events in Ct-ERβ cells. (XLSX 850 kb)
Genes (403): ABCC10, ABCC5, ACAD11, ACBD4, ACHE, ADAM8, ADGRD1, ADGRG1, AFDN, AGPAT3, AGTPBP1, AHDC1, ALG9, ANK3, ANKHD1, ANKS3, APBB3, APOL1, APOL3, APTX, ARFGAP2, ARIH2, ARL13B, ARPC1B, ASAH2B, ASNSD1, ASTN2, ASXL1, ASXL2, ATG16L2, ATXN2L, AUP1, B9D1, BAHD1, BCOR, BEND7, BEX3, BLM, BMP1, BOC, BPHL, BRCA1, BTN2A1, C14orf93, C1D, C1orf159, C8orf58, CACNA1H, CACNA2D2, CACNB3, CAMK2B, CAMK2D, CAPN10, CARF, CASP9, CCDC125, CCDC142, CCDC51, CCDC66, CCDC74B, CCNJ, CCNJL, CCNQ, CD44, CDK10, CENPE, CENPT, CENPV, CEP170B, CEP192, CEP70, CFAP119, CHKB, CHRD, CHTF18, CIART, CKMT1B, CLDND1, CMC2, CNKSR1, CNOT2, CNTROB, COASY, COBL, COPS3, CP, CPSF4, CXorf38, CYB561D1, CYB5R5, CYP4B1, DBF4B, DCAF11, DDIT3, DDX55, DEF8, DENND2B, DENND6B, DHX35, DIP2A, DMTF1, DNAAF3, DNAJB13, DNAJC10, DNAJC12, DNAJC25, DRC12, DRC4, DTWD1, ECHDC2, EFNA4, EGFL8, EIF2AK2, EIF4ENIF1, ELMO2, ELOVL1, EMSY, ENDOV, ENO2, EPN1, EXOC7, FAM111A, FAM149A, FAM161A, FAM24B, FAM3A, FASTKD3, FAXDC2, FBF1, FCSK, FDXR, FGD3, FKBP1B, FOXM1, FOXP4, FSTL4, FXYD6, GABBR1, GARIN5A, GGT1, GHDC, GLS2, GMFB, GPC2, HAAO, HACE1, HCFC1, HDAC10, HDAC5, HERC6, HMBOX1, IFT122, IFT56, IL17RC, IL17RE, ILK, IMPDH1, ING4, INTS6, IP6K2, IQCN, IRF5, IRF7, ISG20, ISOC2, ITGB1BP1, ITGB7, JMJD6, KANSL3, KCTD15, KHDC4, KIF18B, KLHDC4, KRT80, LIME1, LMO7, LYPLAL1, MAN2C1, MAPK9, MARF1, MATN2, MECR, MEIS2, MGAT4B, MGRN1, MINK1, MORF4L2, MPP3, MPP4, MPV17, MST1, MST1R, MTERF4, MTFP1, MTHFSD, MTO1, MTRF1L, MUTYH, MVD, MYADM, MYL5, MYO7A, MYT1, NABP1, NAGK, NAGPA, NCKIPSD, NCOA7, NCOR2, NDRG4, NDUFA3, NDUFV1, NECAB3, NEO1, NFAT5, NFATC4, NOS1AP, NOXRED1, NPAS1, NPAS2, NR1H3, NREP, NUDT13, OFD1, ORC3, OSGEPL1, PANK4, PAPLN, PAQR6, PATZ1, PCGF3, PCID2, PER3, PGGHG, PHF1, PHYKPL, PIF1, PIKFYVE, PILRB, PKD1, PKD2, PLA2G15, PLA2G6, PLAGL1, PLEKHG2, PNPLA7, POLH, POMZP3, PON2, PPIP5K1, PPP2R2A, PPP6R3, PRMT1, PRMT7, PROCA1, PROSER3, PRRC2C, PRSS23, PRXL2B, PSAP, PSG5, PSMA3, PXN, QKI, RACGAP1, RAD51C, RAD52, RALGAPB, RANBP10, RAP1GAP, RASAL1, RASAL2, RBM23, RBM33, RBM42, RBM5, RBM6, RELA, REPS1, REX1BD, RGS3, RHEBL1, RHOT2, RIPOR1, RNASEH2B, RNF181, RNF216, RNF32, RNF44, RNH1, RPGR, RPGRIP1, RPL22L1, RPP14, RPS6KA4, RPS6KB2, RSRC2, RSRP1, RUNX1T1, SAMD4A, SBNO1, SCAMP1, SCAP, SCG5, SCML1, SCYL1, SCYL3, SEC62, SETD5, SF1, SH3TC1, SLC13A3, SLC25A29, SLC25A37, SLC26A6, SLC2A11, SLC35H1, SLC37A3, SLC38A6, SLC39A13, SLC67A2, SLC9A8, SMG7, SMPD1, SMPD3, SMPD4, SP100, SQSTM1, SRPK1, SRRT, SRSF5, ST6GALNAC4, STARD3, STK32C, STK36, STRN4, STXBP4, SUPT20H, SYNE3, SYTL2, SYTL5, TAF1C, TATDN3, TBC1D32, TCEA1, TCF20, TCF7L2, TCTN1, TCTN2, TENT4B, TERF2, TFIP11, TIAL1, TIRAP, TKT, TLE3, TMEM106C, TMEM116, TMEM234, TMEM263, TMEM91, TNFRSF25, TNK2, TPM1, TRERF1, TRIM26, TRIM6, TRMT10B, TSACC, TSNARE1, TTC31, TTC6, TUBGCP4, UBE2D3, UBR5, UBXN11, ULK3, UPF3A, UROS, USP20, VASH2, VDAC3, VPS54, WDR27, WDR90, WFS1, WNK1, XRCC3, YAF2, ZBTB37, ZCWPW1, ZNF124, ZNF133, ZNF138, ZNF143, ZNF346, ZNF419, ZNF517, ZNF561, ZNF692, ZNF7, ZNF711, ZNG1E
